Paper: PMC9976628
Source: Rummagene, which extracts columns of genes from supplementary tables. Genes are given as human symbols even where the study used another organism, and not in the table's order.

Column: fpsyg-14-1030218.nxml--Item_No; fpsyg-14-1030218.nxml--Item_no
Caption: Standardized factors loadings of the general factor and correlated factors models (Models 1 and 2 in Figure 1) for male and female SEN studentsCFA model 1UnidimensionalCAASC1C2C3C4C5C6C7C8C9C10C11C12
Genes (8): C3, C6, C9, C5, C12orf57, C7, C2, C4A
